Gene lists read by software from the paper's tables and supplementary files (Rummagene). Names were converted to human gene symbols, whatever the organism studied; row order is not kept.

Genes (171): ABL1, ABL2, AIF1, AKT1, APAF1, ATM, AVEN, BAD, BAG1, BAG2, BAG3, BAG4, BAG5, BAK1, BAX, BBC3, BCL10, BCL2, BCL2A1, BCL2L1, BCL2L10, BCL2L11, BCL2L12, BCL2L13, BCL2L14, BCL2L2, BCL3, BCLAF1, BECN1, BFAR, BID, BIK, BIRC2, BIRC3, BIRC5, BIRC6, BIRC7, BLK, BMF, BNIP1, BNIP2, BNIP3L, BNIPL, BOK, CARD10, CARD11, CARD14, CARD18, CARD19, CARD6, CARD8, CARD9, CASP1, CASP10, CASP14, CASP2, CASP3, CASP4, CASP5, CASP6, CASP7, CASP8, CASP8AP2, CASP9, CD27, CD40, CFLAR, CHEK1, CHEK2, CIDEA, CIDEB, CIDEC, COP1, CRADD, CYC1, DAP, DAPK1, DAPK2, DAPK3, DAXX, DEDD, DEDD2, DFFA, DFFB, DIABLO, DUSP2, EDA2R, EDARADD, ENDOG, FADD, FAF1, FAS, FBF1, GADD45A, GADD45B, HRK, HTRA2, LTBR, MADD, MCL1, MDM2, MIB1, MINDY3, NAIP, NLRC4, NLRP1, NOD1, NOD2, NOL3, PDCD1, PDCD4, PDCD5, PERP, PIDD1, PIN1, PMAIP1, PPM1D, PRKN, PTEN, PYCARD, RALBP1, RCHY1, RELT, RIPK1, RIPK2, RIPK3, RIPK4, RPA3, SAXO6, TANK, TDP2, TIFA, TMEM259, TNFRSF10A, TNFRSF10B, TNFRSF10C, TNFRSF10D, TNFRSF11A, TNFRSF11B, TNFRSF12A, TNFRSF13B, TNFRSF13C, TNFRSF14, TNFRSF17, TNFRSF18, TNFRSF19, TNFRSF1A, TNFRSF1B, TNFRSF21, TNFRSF25, TNFRSF4, TNFRSF8, TNFRSF9, TP53, TP53AIP1, TP53BP1, TP53BP2, TP63, TP73, TRADD, TRAF1, TRAF2, TRAF3, TRAF3IP2, TRAF4, TRAF5, TRAF6, TRAF7, TRAIP, XAF1, XIAP
Column: pone.0165582.s002.docx-0-Unnamed_0
Caption: the TNF (Receptor) Family, BCL-2 Family, IAPs, Caspases, CARD Family, TRAF family and others (**S2 Table**)  Genes and assay numbers.Complete list of 384 apoptosis-related genes with Gene symbols, RefSeq record, assay number, and assay replicate(DOCX)  Click here for additional data file

Genes (17): BCL2L10, BIK, BNIP1, BNIPL, CARD6, CARD9, CD27, DAPK1, DAPK2, MDM2, RALBP1, TNFRSF10A, TNFRSF10C, TNFRSF13B, TNFRSF19, TNFRSF4, TRAIP
Column: pone.0165582.s003.docx-0-A
Caption: expression between the low-risk and high-risk MDS patients and not between patients and controls (**S3 Table**)  Differentially expressed genes.Genes with notable expression differences of patients versus low-risk MDS versus high-risk MDS in A) in the CD34+, B) in the CD71+, and C) in the CD13/33+ cell fraction. * indicates significant difference (p<0.05) in expression after posthoc analysis. ** indicates significant difference (p<0.05) using p-value for multiple testing.(DOCX)  Click here for additional data file

Paper: PMC5130187
